Source: Rummagene, which extracts columns of genes from supplementary tables. Genes are given as human symbols even where the study used another organism, and not in the table's order.

Genes (2364): AAGAB, ABCB4, ABCB8, ABCC6, ABCC8, ABCE1, ABCG8, ABHD11, ABHD12, ABHD17B, ABHD6, ABI3BP, ABL2, ABLIM3, ACAA2, ACACB, ACAD9, ACADS, ACAP1, ACAP2, ACCS, ACE, ACKR2, ACOT1, ACOT2, ACOT4, ACOT6, ACP2, ACP4, ACP6, ACSF3, ACSS2, ACTG1, ACTMAP, ACTR3C, ACTR8, ADA2, ADAM15, ADAM23, ADAMTS13, ADAMTS18, ADAMTS7, ADARB1, ADAT2, ADCY5, ADD3, ADGRA2, ADH5, ADHFE1, ADI1, ADIPOQ, ADPRM, ADRB1, AEBP1, AFF3, AFG2B, AGA, AGAP4, AGAP6, AGPAT2, AGT, AHCY, AHI1, AIDA, AIFM2, AIMP1, AIRIM, AK5, AK8, AK9, AKAP11, AKAP3, AKAP6, AKIRIN2, AKR1C2, AKTIP, ALDH16A1, ALDH4A1, ALDH5A1, ALDH8A1, ALG10, ALG8, ALKBH3, ALLC, ALOX15, ALOX5, ALS2CL, AMACR, AMH, AMOTL2, AMPD3, AMT, AMY2B, ANAPC4, ANK2, ANKK1, ANKMY1, ANKRD13A, ANKRD27, ANKRD29, ANKRD30B, ANKRD30BL, ANKRD36B, ANKRD42, ANKRD45, ANKRD65, ANO5, ANO7, ANXA11, ANXA5, AOC2, AP1M1, AP2A2, AP3S2, APC2, APIP, APMAP, APOBEC3G, APPBP2, APRT, AQP11, AQP5, AQP7, ARFRP1, ARHGAP10, ARHGAP11A, ARHGAP12, ARHGAP25, ARHGAP28, ARHGEF19, ARHGEF37, ARHGEF39, ARHGEF5, ARID3C, ARK2N, ARL14EP, ARL16, ARL17A, ARL17B, ARL4C, ARL9, ARMC1, ARMC2, ARNT, ARRDC1, ARSA, ARSB, AS3MT, ASAH2, ASAH2B, ASAP1, ASB8, ASCC2, ASIC4, ASNSD1, ASPDH, ASPG, ASRGL1, ATAD3C, ATF4, ATG10, ATG2B, ATIC, ATP10B, ATP1B1, ATP1B3, ATP23, ATP5MC2, ATP5PO, ATP6V0E2, ATP9B, ATPAF2, AURKC, AVPI1, AZGP1, B3GALT6, B4GALT3, B4GALT7, BAALC, BAAT, BAG6, BAHD1, BAK1, BAZ1A, BBS2, BBS7, BBS9, BCAP29, BCAS4, BCL11A, BCL2L11, BCO2, BCR, BEND5, BEND6, BEND7, BGLAP, BHLHA15, BHLHE22, BICDL1, BIK, BIRC7, BIVM, BKGD, BLOC1S1, BLOC1S2, BLTP3A, BLVRA, BMPER, BMPR1A, BNIP1, BOC, BOD1L1, BORA, BORCS7, BPHL, BRD2, BTBD19, BTBD9, BTN2A2, BTN3A1, BTN3A2, BUD23, C10orf105, C11orf21, C11orf91, C12orf43, C12orf60, C15orf40, C19orf33, C19orf53, C19orf73, C1GALT1, C1QL3, C1QTNF6, C1QTNF9, C1orf159, C1orf50, C1orf54, C20orf203, C22orf31, C2orf66, C2orf72, C2orf80, C2orf81, C4A, C4B, C4orf33, C5orf34, C5orf63, C7orf25, C8orf58, CA1, CA12, CA3, CAB39L, CABCOCO1, CABYR, CACNA2D1, CALB1, CALCB, CALHM6, CALR, CAMK2B, CAMLG, CANX, CAPG, CAPN14, CAPN8, CAPN9, CAPS, CAPZA1, CARD19, CARM1, CARS2, CASKIN1, CASP6, CASP7, CASP8, CASQ1, CAST, CATSPERE, CATSPERQ, CATSPERZ, CAV2, CBFA2T3, CBLN3, CBR1, CBR3, CBX4, CCDC102B, CCDC116, CCDC122, CCDC124, CCDC137, CCDC154, CCDC159, CCDC163, CCDC167, CCDC169, CCDC170, CCDC171, CCDC174, CCDC181, CCDC190, CCDC25, CCDC32, CCDC39, CCDC40, CCDC66, CCDC77, CCDC8, CCDC82, CCDC88B, CCDC88C, CCDC90B, CCNB1IP1, CCNE2, CCNL2, CCNT2, CCRL2, CCT5, CCT6B, CCZ1, CCZ1B, CD164, CD247, CD274, CD2AP, CD300C, CD38, CD4, CD40, CD46, CD52, CD53, CD6, CD79B, CDA, CDAN1, CDC14B, CDC26, CDC42BPG, CDC42EP2, CDC42EP4, CDC50B, CDC7, CDCA3, CDH26, CDHR3, CDK10, CDK3, CDKN2C, CDON, CDPF1, CDX1, CELA3A, CENPM, CENPP, CENPQ, CENPV, CEP135, CEP162, CEP192, CEP250, CEP89, CEPT1, CERS5, CES1, CFAP119, CFAP184, CFAP263, CFAP276, CFAP418, CFAP43, CFAP61, CFB, CFHR1, CGGBP1, CHAF1A, CHCHD2, CHCHD5, CHERP, CHFR, CHIT1, CHKB, CHLSN, CHMP4B, CHMP4C, CHMP5, CHPF2, CHPT1, CHRM5, CHRNA5, CHRNB2, CHRNE, CHST10, CHST12, CHST2, CHST9, CHURC1, CIAO1, CIAO3, CIB2, CIMAP1D, CIMIP2B, CIMIP6, CKAP2, CLBA1, CLCNKA, CLDN15, CLDN16, CLDN9, CLEC11A, CLEC18A, CLEC4A, CLHC1, CLIC5, CLK2, CLPTM1, CLTCL1, CLUL1, CLXN, CNDP2, CNGA1, CNKSR1, CNOT6L, CNPY4, CNTN1, COA5, COA6, COASY, COG4, COG5, COL16A1, COL28A1, COL6A1, COL8A1, COLEC11, COLQ, COMMD2, COMMD9, COPA, COPB2, COPE, COQ5, CORO7, COX11, COX15, COX17, COX4I2, COX8A, CPAP, CPNE1, CPNE8, CPSF1, CPSF4, CPT1B, CRACR2B, CRCP, CRH, CRHR2, CRIP2, CRIPT, CRIPTO, CRISPLD1, CRK, CRLF3, CRNN, CROCC, CRYBB2, CRYBG3, CRYGA, CRYZ, CSDC2, CSF1R, CSGALNACT1, CSGALNACT2, CSNK1A1, CSTPP1, CTSA, CTSD, CTSH, CTSL, CTSV, CTU2, CUEDC2, CUX2, CWF19L1, CYB561, CYB5R3, CYBC1, CYBRD1, CYP1A1, CYP24A1, CYP2D6, CYP2E1, CYP2J2, CYP39A1, CYP3A5, CYP4F12, CYP4F3, CYP4V2, CYP7B1, CYSRT1, CZIB, D2HGDH, DAPL1, DARS2, DBF4, DBF4B, DBH, DBT, DCAF10, DCAF13, DCAF4, DCAKD, DCHS1, DCT, DCTD, DCTPP1, DDT, DDX11, DDX31, DDX41, DDX42, DDX43, DDX59, DECR2, DENND3, DFFA, DFFB, DGCR2, DGCR6, DHDDS, DHFR, DHRS1, DHRS11, DHRS4, DHRS4L2, DHX29, DHX34, DHX38, DHX57, DIDO1, DIS3L, DISP2, DLD, DMRT2, DMTN, DNA2, DNAAF1, DNAAF10, DNAH10, DNAJC15, DNAJC18, DNAJC4, DNAJC5, DNAJC6, DNALI1, DNLZ, DNM1, DNM2, DNMBP, DOC2B, DOCK1, DOCK7, DOCK8, DOK4, DPH7, DPM2, DPP7, DRAM2, DRC11, DRC12, DRC2, DRC3, DRC4, DRC8, DRC9, DRICH1, DSCAM, DSCC1, DSTYK, DTX2, DTYMK, DUS3L, DUSP14, DUSP15, DYDC2, DYNC2I1, DYNLT5, EARS2, EBPL, ECE2, ECH1, ECHDC2, ECHDC3, ECI2, EDN1, EEF1AKMT2, EEF1AKMT3, EEF1G, EEFSEC, EFCAB13, EFCAB7, EFEMP1, EFEMP2, EFHB, EFR3A, EFTUD2, EGFL7, EHD4, EIF2A, EIF2AK1, EIF2B2, EIF3C, EIF3F, EIF4H, EIF5A, ELAC2, ELL2, ELL3, ELMO1, ELOVL2, ELP3, EMC1, EMC10, EMC9, EME1, EMILIN2, EMILIN3, EML5, ENPP1, ENTPD7, ENTREP1, EOGT, EPB41, EPCAM, EPS15, EPS8L1, ERAP1, ERAP2, ERC1, ERGIC3, ERICH1, ERMAP, ERMP1, ERO1B, ERV3-1, ETFDH, ETNK2, EVI2B, EXOC3, EXOC3L2, EXOG, EXOSC6, EYA3, F2RL1, FABP1, FABP5, FADS1, FAH, FAHD1, FAIM, FAM131C, FAM149A, FAM153A, FAM162B, FAM167A, FAM193B, FAM221A, FAM227A, FAM3C, FAM47E, FAM89A, FANCD2, FANCF, FANK1, FARP2, FAS, FASTKD1, FBF1, FBLL1, FBXL18, FBXO17, FBXO27, FBXO38, FBXO42, FBXO7, FBXO9, FBXW10, FBXW12, FCER1A, FCGBP, FCHSD1, FCN2, FCRLB, FDFT1, FEZ2, FGD5, FGD6, FGFBP2, FGFRL1, FIBP, FIGNL1, FIP1L1, FIZ1, FKBP11, FLACC1, FLG, FLOT1, FLT3, FLYWCH1, FMO2, FMO3, FN3KRP, FNDC5, FOLR2, FOXD4, FOXD4L1, FOXD4L6, FOXJ3, FOXK2, FOXN2, FOXP4, FOXRED1, FOXRED2, FPGS, FRA10AC1, FREM1, FREM2, FREM3, FRK, FRMPD2, FSCN2, FSTL5, FTCD, FTCDNL1, FTO, FTSJ3, FUT2, G3BP2, GAA, GABBR1, GAD1, GAK, GAL3ST2, GALC, GAN, GAR1, GASK1B, GATC, GBE1, GBP3, GCDH, GCLM, GCSH, GDF15, GDF9, GEMIN7, GEN1, GET4, GFM2, GFPT2, GFRA1, GGACT, GGCX, GGH, GGNBP2, GINM1, GIPC2, GIPC3, GJC3, GLCCI1, GLIPR1L2, GLO1, GLP2R, GLRA3, GLRX, GLYATL2, GLYCTK, GMEB1, GNA13, GNA14, GNAQ, GNAZ, GNB3, GNG10, GNG12, GNLY, GNMT, GNPDA2, GOLGA6L4, GOLGA6L9, GOLGA8N, GORAB, GOSR1, GOT2, GP6, GPA33, GPATCH4, GPIHBP1, GPNMB, GPR108, GPR155, GPR180, GPR27, GPR39, GPR83, GPS2, GPSM1, GPX1, GPX3, GREB1, GRHPR, GRN, GRWD1, GSAP, GSDMD, GSDME, GSTA4, GSTM1, GSTM2, GSTM3, GSTM5, GSTO2, GSTP1, GSTT1, GSTT2, GSTT2B, GSTZ1, GTF2H1, GTF2H2, GTF2IRD2, GUCA1B, GUF1, GXYLT2, H1-2, H3-3A, H3C6, H4C3, HACL2, HAGHL, HAUS4, HBS1L, HDAC10, HDDC2, HDHD3, HEATR3, HEATR5A, HELLS, HELQ, HEMK2, HES1, HES6, HEY2, HFE, HFM1, HIBCH, HIGD1A, HINT2, HLA-A, HLA-C, HLA-DOB, HLA-DPA1, HLA-DQA1, HLA-DQA2, HLA-DQB1, HLA-DQB2, HLA-DRB1, HLA-DRB5, HMBS, HMCES, HMGCL, HNRNPA1L2, HOMER3, HP, HPR, HPS5, HPSE, HRCT1, HS2ST1, HSCB, HSD17B12, HSD17B13, HSD17B6, HSPA8, HSPB1, HSPG2, HTATIP2, HTR1D, HTR6, HTRA2, HYAL3, HYDIN, HYI, IBSP, ICAM3, IFI27L1, IFIT5, IFITM2, IFNAR1, IFT122, IFT25, IFT27, IFT38, IFT46, IFT74, IFTAP, IGFBP2, IGFBP7, IGHMBP2, IGSF8, IL10RB, IL12RB1, IL17RA, IL17RC, IL17RE, IL18R1, IL20RA, IL32, IL33, IL33R, IL4I1, ILRUN, IMPA1, IMPG1, INHBB, INMT, INO80E, INPP1, INPP5B, INPP5E, INTS1, INTS4, IP6K2, IPO11, IPO8, IQCB1, IQCF3, IQCN, IQGAP1, IRAG1, IRAK1BP1, IRAK4, IRF2BP2, ISLR, ITGB3, ITGB3BP, ITGB7, ITIH4, ITPA, ITPKC, ITPRIP, ITPRIPL1, JAKMIP1, JAKMIP3, JMJD4, JMY, JRKL, KANSL1, KAT8, KATNIP, KBTBD12, KCNA3, KCND3, KCNG4, KCNH5, KCNJ1, KCNJ11, KCNJ14, KCNJ3, KCNJ6, KCNMB2, KCNQ4, KCNT1, KCNV1, KCTD10, KCTD21, KCTD5, KDM1B, KDM3B, KDR, KIAA0513, KIAA1671, KIF12, KIF15, KIF17, KIF18B, KIF25, KIF2C, KIF6, KIF7, KIFBP, KLB, KLC3, KLHDC8A, KLHDC8B, KLHL1, KLHL26, KLHL33, KLK10, KLK7, KLRC1, KLRC2, KLRC3, KLRC4, KLRF1, KLRG1, KLRK1, KNOP1, KNSTRN, KNTC1, KPNA1, KPNB1, KRABD1, KRABD5, KREMEN2, KRI1, KRR1, KRT13, KRT7, KRT81, KRT83, KRTAP5-10, KRTAP5-9, KYAT3, L3HYPDH, L3MBTL2, LACTB, LAIR1, LAMA5, LAMC2, LAMTOR3, LARS1, LARS2, LCA5L, LCN12, LCN15, LCN9, LCNL1, LDAH, LDB1, LDHAL6A, LDHC, LDLRAP1, LEFTY1, LEMD2, LEPROT, LGALS4, LGR5, LIAT1, LIG3, LILRA3, LILRB3, LIN52, LIN7B, LIN9, LIPT1, LIX1L, LLGL1, LMBRD2, LMF1, LMF2, LNP1, LNPK, LONP1, LPA, LPCAT4, LPIN1, LRIT2, LRMDA, LRP3, LRP8, LRPAP1, LRPPRC, LRRC1, LRRC23, LRRC27, LRRC37A, LRRC37A2, LRRC38, LRRC39, LRRC56, LRRC61, LRRC63, LRSAM1, LRTM2, LSG1, LSM5, LSM6, LSMEM1, LTBR, LXN, LY6D, LY6G5C, LY6K, LY75, LYNX1, LYPD5, LYRM2, LYRM4, LYRM9, LYSMD4, LYVE1, LYZL4, MACO1, MADCAM1, MAEL, MAK16, MALRD1, MAN1B1, MAN2B2, MAN2C1, MAP1LC3A, MAP2, MAP2K6, MAP3K21, MAP3K3, MAP3K8, MAPDA, MAPK10, MAPK12, MAPK9, MARCHF2, MARCHF7, MARK2, MAST2, MBOAT2, MC1R, MC5R, MCFD2, MCHR1, MCM3, MCM8, MCOLN2, MCOLN3, MCPH1, MCTP2, MCUR1, MDFI, MDH1B, MED15, MED17, MED24, MED28, MEIOB, MEIOC, MEIS1, MEPCE, MERTK, MESD, METAP1D, METTL13, METTL15, METTL18, METTL21C, METTL26, METTL27, MFF, MGAM, MGME1, MGMT, MGRN1, MIB1, MICA, MICAL1, MICB, MIPEP, MIS12, MKNK1, MKRN2, MKRN2OS, MLH3, MLST8, MMD, MMD2, MMP19, MMP23B, MMP24, MMP25, MMRN1, MNMIP1, MOB1B, MOCS2, MOGS, MON1B, MORN1, MORN4, MPI, MPPE1, MPRIP, MPZL1, MRE11, MRI1, MRM1, MRM2, MRNIP, MROH6, MROH7, MRPL19, MRPL21, MRPL34, MRPL35, MRPL37, MRPL45, MRPL51, MRPL54, MRPL55, MRPS18A, MRPS27, MRPS31, MRPS6, MRPS9, MRS2, MRTO4, MSH3, MSH4, MSI2, MSL1, MSL2, MST1, MST1R, MSTN, MTCH2, MTERF4, MTG1, MTG2, MTHFD1, MTHFD1L, MTMR3, MTPAP, MTRF1, MTRF1L, MTRR, MTUS1, MUC20, MUL1, MVB12B, MXD3, MXRA7, MYADML2, MYCBPAP, MYH15, MYL12B, MYLK2, MYO15A, MYO18A, MYO19, MYO1G, MYO5A, MYO6, MYO7B, MYOM1, MYPOP, MYRFL, MZT2A, NAA16, NAAA, NACAD, NAGA, NAGS, NAPB, NAPRT, NARF, NARS2, NAXE, NBEAL2, NBN, NBPF1, NBPF3, NBPF9, NBR1, NCF4, NCKIPSD, NCLN, NCMAP, NDE1, NDRG4, NDUFA10, NDUFA13, NDUFA3, NDUFAF1, NDUFAF4, NDUFS1, NDUFS7, NDUFV3, NECAB1, NELFB, NELFCD, NET1, NFKBIB, NFXL1, NHLRC3, NIBAN3, NID2, NINJ1, NIPSNAP1, NIPSNAP3A, NIT2, NKAIN1, NKAIN4, NKD2, NKTR, NKX6-1, NLRP2, NME1, NME1-NME2, NME5, NME9, NMNAT3, NMRAL1, NMRK1, NMT1, NOB1, NOC3L, NOL6, NOMO3, NOS2, NOXRED1, NPC1, NPC2, NPEPL1, NPHP3, NPHP4, NPIPA1, NPIPA5, NPIPA8, NPIPB7, NPLOC4, NPPB, NPRL3, NPY2R, NQO2, NRDC, NRG4, NRIP1, NRM, NSA2, NSUN2, NSUN5, NSUN6, NT5C3B, NT5DC3, NT5E, NT5M, NTAQ1, NTPCR, NTRK3, NUCKS1, NUDC, NUDT12, NUDT14, NUDT16, NUDT17, NUDT2, NUDT4B, NUDT5, NUDT7, NUFIP1, NUP42, NUP50, NUP54, NUP85, NUPR1, NUPR2, NUSAP1, NUTM2A, NUTM2B, NUTM2E, NWD1, NXN, OAZ1, OBP2A, ODAD1, ODF1, OGFOD1, OGFOD3, OGFR, OLFM3, OPN4, OR2L13, OR7D2, ORAI1, ORMDL1, OSBPL6, OSGEP, OSGIN2, OSTM1, OTUD3, OXCT1, OXCT2, OXGR1, OXTR, P2RX2, PAAF1, PABPC1, PABPC1L, PACC1, PACRGL, PACS1, PACS2, PADI4, PAH, PAIP2, PALMD, PANX1, PAOX, PAQR5, PARD6A, PARD6G, PARP15, PASK, PAX8, PAXX, PBLD, PCDH15, PCDHA10, PCDHA13, PCDHA5, PCDHA7, PCDHA9, PCDHB10, PCDHB2, PCGF3, PCM1, PCNA, PCNT, PCNX1, PCNX4, PCSK5, PCYOX1L, PDC, PDCD2, PDCD5, PDE4C, PDE6H, PDGFRB, PDHB, PDLIM2, PDLIM4, PDLIM7, PDPK1, PEAK1, PEBP1, PEBP4, PEPD, PEX11G, PEX14, PEX5, PEX6, PEX7, PFKL, PGAP6, PGBD1, PGGHG, PGM2, PGM3, PGPEP1, PHACTR3, PHACTR4, PHB1, PHF11, PHLDB1, PHLDB3, PHOSPHO2, PIF1, PIGB, PIGH, PIGP, PIGQ, PIGX, PIGZ, PILRA, PILRB, PISD, PITRM1, PKD2, PKMYT1, PKN2, PKP1, PKP4, PLA2G15, PLAC8, PLCD4, PLCE1, PLCXD3, PLEKHA2, PLEKHF2, PLEKHH2, PLEKHM1, PLGLB1, PLIN2, PLXNA2, PM20D1, PMS2, PNISR, PNKP, PNLDC1, PNMA8A, PNPLA6, PNPLA8, PNPO, PNRC1, PNRC2, POFUT4, POGLUT1, POLD2, POLDIP2, POLE, POLI, POLM, POLR1A, POLR1B, POLR1D, POLR2E, POLR2J2, POLR3H, POM121C, POMGNT2, POMZP3, PON1, POP5, POPDC1, POU3F1, PPA2, PPHLN1, PPIE, PPIL3, PPM1M, PPM1N, PPOX, PPP1R18, PPP2R1B, PPP2R3C, PPP6C, PPWD1, PRAM1, PRDM11, PRDM16, PRDX1, PRELID3A, PRICKLE4, PRIM1, PRKCD, PRKCI, PRKD2, PRKG1, PRMT1, PRMT6, PRMT7, PROCA1, PRODH, PROSER1, PRPF19, PRPF31, PRPF4, PRPH2, PRPSAP1, PRPSAP2, PRR3, PRRG4, PRRX1, PRSS3, PRSS36, PRSS56, PRXL2A, PSMB1, PSMC5, PSMD13, PSMD4, PSMD5, PSME3IP1, PSMF1, PSMG4, PSORS1C1, PSPH, PTDSS2, PTGER3, PTGR1, PTGR2, PTGR3, PTHLH, PTK2, PTPN20, PTPRCAP, PTPRN2, PTPRS, PTPRU, PVRIG, PWP2, PXMP2, PYGO2, PYROXD1, PYROXD2, QPCT, QPRT, QRFPR, QRICH2, QRSL1, QSER1, QSOX2, QTGAL, RAB2A, RAB36, RAB3D, RAB3IP, RAB6C, RAB8B, RAD51C, RAE1, RAET1G, RALB, RALGAPA2, RAN, RAPGEF6, RASGRP2, RB1, RBBP9, RBL2, RBM12, RBM27, RBM34, RBM4B, RBM6, RBPMS2, RCC1L, RCCD1, RCVRN, REEP3, REEP6, RELCH, REPIN1, REPS1, RESP18, REXO4, RFFL, RFLNB, RFT1, RFWD3, RGPD8, RGR, RHCE, RHD, RHO, RHOD, RHOV, RHPN2, RIBC2, RIC8A, RIF1, RIGI, RIMS4, RIN3, RIT2, RLBP1, RMC1, RMDN1, RMDN3, RMI2, RMND1, RNASE4, RNASEH2B, RNASEL, RNF123, RNF149, RNF166, RNF212, RNF24, RNF39, ROGDI, ROPN1B, RORA, RP9, RPA2, RPA3, RPAIN, RPAP1, RPGRIP1L, RPL12, RPL13, RPL28, RPL34, RPL36AL, RPL41, RPL9, RPP14, RPP25L, RPRD1B, RPS18, RPS23, RPS26, RPS28, RPS5, RPS9, RPUSD3, RREB1, RRP15, RRP7A, RSPH1, RSPH14, RTL10, RUBCNL, RUFY4, RUNX1T1, RUVBL2, RWDD2B, RWDD3, S100A10, S100A13, S100A7, SAC3D1, SACK1H, SAMD10, SAMD9L, SANBR, SAP18, SAR1A, SART3, SAT2, SATB1, SAXO2, SBK1, SCARA5, SCD5, SCFD1, SCG3, SCGB3A1, SCLY, SCMH1, SCN11A, SCN4B, SCRG1, SCTR, SCUBE1, SCYL3, SDCBP2, SDCCAG8, SDF2L1, SEC14L6, SEC31B, SELENOF, SELENOT, SEMA3F, SEMA4C, SEMA5B, SENP6, SENP8, SEPTIN11, SEPTIN12, SERAC1, SERF1A, SERINC5, SERPINB1, SERPINC1, SERPINI2, SETD4, SETD9, SFI1, SFMBT2, SFT2D1, SFTPC, SFTPD, SFXN3, SFXN4, SFXN5, SGCA, SGK2, SGK3, SGSM3, SGTA, SH2D7, SH3BGR, SH3BP5L, SH3D19, SHB, SHISA3, SHLD1, SHMT1, SHPK, SIGIRR, SIL1, SIRAL2, SIRPB1, SIRT3, SIRT5, SIRT6, SKIC2, SKIC3, SKIC8, SLAMF8, SLC13A3, SLC16A3, SLC16A7, SLC16A9, SLC18A2, SLC1A6, SLC1A7, SLC22A3, SLC25A16, SLC25A17, SLC25A26, SLC25A27, SLC25A33, SLC25A34, SLC25A37, SLC25A39, SLC25A41, SLC25A51, SLC26A1, SLC26A8, SLC27A1, SLC27A5, SLC27A6, SLC2A14, SLC2A8, SLC30A9, SLC35B3, SLC35F2, SLC35F5, SLC35G1, SLC38A7, SLC39A10, SLC39A13, SLC39A2, SLC39A3, SLC39A4, SLC39A6, SLC40A1, SLC43A1, SLC44A3, SLC45A4, SLC46A3, SLC49A3, SLC4A11, SLC50A1, SLC51A, SLC5A4, SLC5A9, SLC60A2, SLC68A1, SLC6A12, SLC71A1, SLC71A2, SLC7A9, SLC9A2, SLC9A3, SLC9C2, SLC9D1, SLCO2B1, SLFN5, SMAGP, SMC2, SMC6, SMDT1, SMIM14, SMIM19, SMIM22, SMIM26, SMIM8, SMN1, SMN2, SMTNL1, SMYD1, SMYD4, SMYD5, SNAP29, SNAP47, SNCAIP, SNF8, SNN, SNORC, SNRNP25, SNRNP27, SNRPB, SNRPD3, SNRPE, SNUPN, SNX15, SNX16, SNX19, SNX24, SNX27, SNX31, SNX32, SOHLH2, SPAG7, SPATA20, SPATA33, SPATA7, SPATC1, SPATC1L, SPEF2, SPG21, SPIDR, SPINK9, SPNS3, SPOCD1, SPON2, SPPL2A, SPPL3, SPRR2D, SPRR3, SPSB1, SPSB2, SPTBN4, SPTBN5, SRA1, SRCIN1, SRD5A3, SRGAP2, SRGAP2C, SRPK1, SRR, SRRM4, ST3GAL3, ST6GAL1, ST6GAL2, STAC3, STAP2, STARD10, STAU2, STEAP3, STIM1, STK31, STK32C, STK33, STMP1, STOML2, STON1, STOX2, STPG1, STRA6, STRADA, STRC, STRIP2, STX11, STYXL1, SULT1A1, SULT1A2, SULT1C2, SULT2B1, SUMF1, SUMF2, SUOX, SUPT3H, SUPT5H, SUPT6H, SUPV3L1, SURF1, SUSD1, SUSD5, SV2A, SVBP, SYCE1, SYCE1L, SYCE3, SYNC, SYT5, TACC3, TADA2A, TAF1C, TALDO1, TAMALIN, TAMM41, TAP2, TAPBP, TAPBPL, TAS2R14, TAS2R4, TBC1D2, TBC1D26, TBC1D31, TBC1D4, TBC1D7, TBC1D9B, TBCE, TBCK, TBL2, TBX21, TC2N, TCEA3, TCFL5, TCP11, TCP11L2, TDRD5, TDRD6, TDRD9, TEAD4, TECTB, TEFM, TEKT4, TEKT5, TEKTIP1, TELO2, TEN1, TENM2, TEX26, TEX29, TEX30, TEX9, TFAP4, TGFA, TGIF1, THAP3, THAP5, THEM4, THEM6, THNSL2, THOC3, THOC7, TIGD6, TIMM10, TIMM13, TIMM22, TIPIN, TIPRL, TLCD3A, TLL1, TM7SF3, TMA7, TMC4, TMED5, TMED8, TMEM102, TMEM121B, TMEM132A, TMEM143, TMEM17, TMEM191C, TMEM201, TMEM215, TMEM216, TMEM218, TMEM220, TMEM223, TMEM225B, TMEM229A, TMEM230, TMEM244, TMEM245, TMEM255B, TMEM50B, TMEM68, TMEM74B, TMEM80, TMEM86B, TMEM8B, TMEM98, TMPRSS5, TMX4, TNFAIP6, TNFRSF10C, TNFRSF18, TNIK, TNNI3, TNNI3K, TNS2, TNXB, TOGARAM2, TOMM7, TOMM70, TOX3, TOX4, TPBGL, TPGS2, TPH1, TPM2, TPPP, TPRG1L, TPSD1, TRAP1, TRAPPC12, TRAPPC4, TRAPPC6B, TREX1, TRIB3, TRIM14, TRIM4, TRIM45, TRIM47, TRIM54, TRIM58, TRIM65, TRIM66, TRIM69, TRIM72, TRIM73, TRIM8, TRIOBP, TRIP4, TRMO, TRMT10A, TRMT44, TRMT61B, TRMU, TRNT1, TRPM1, TRPT1, TRPV2, TRPV3, TSEN15, TSFM, TSGA10, TSLIG3C, TSLP, TSNAXIP1, TSPAN11, TSPAN16, TSPAN17, TTC12, TTC23, TTC31, TTC32, TTC38, TTC5, TTC9C, TUBA1B, TUBB2A, TUBB6, TUBG2, TUBGCP6, TULP3, TVP23B, TXNDC12, TXNL4B, TXNRD2, TYW1, TYW3, TYW5, U2AF1L4, UBA6, UBE2B, UBE2D1, UBE2U, UBQLNL, UBR5, UBXN2B, UBXN6, UCHL3, UFSP2, ULK4, UNC13B, UPB1, UPK1A, UPK3A, UPK3B, UPK3BL1, UQCC6, UQCR11, UROS, USP36, USP40, USP53, UST, UTP18, UTS2B, UVSSA, VAMP1, VAPB, VARS2, VCPKMT, VDAC2, VEZT, VILL, VIPR1, VMA12, VN1R1, VPREB3, VPS11, VPS28, VPS29, VPS35L, VPS8, VPS9D1, VSTM4, VSX1, VWA5B2, VWC2L, VWDE, WARS2, WASF3, WBP2NL, WDPCP, WDR11, WDR18, WDR27, WDR31, WDR35, WDR36, WDR5, WDR5B, WDR6, WDR73, WDR88, WDR97, WDSUB1, WFDC3, WFIKKN1, WNT10B, WNT3, WNT4, WNT7A, XKR9, XPNPEP3, XRCC1, XRCC2, XRRA1, XTBD1, YBEY, YEATS4, YIPF7, YJU2, YTHDF2, YWHAZ, ZAP70, ZBED11, ZBTB2, ZBTB25, ZBTB32, ZBTB35, ZBTB46, ZC3H3, ZCCHC2, ZCWPW1, ZDHHC11, ZDHHC23, ZDHHC6, ZFAND1, ZFAND6, ZFHX2, ZFP1, ZFP14, ZFP41, ZFP69, ZFP90, ZFYVE16, ZFYVE19, ZGRF1, ZIC1, ZKSCAN1, ZKSCAN3, ZKSCAN5, ZKSCAN8, ZMAT2, ZMIZ2, ZNF100, ZNF101, ZNF107, ZNF117, ZNF121, ZNF124, ZNF138, ZNF143, ZNF148, ZNF169, ZNF17, ZNF177, ZNF180, ZNF181, ZNF189, ZNF19, ZNF195, ZNF20, ZNF202, ZNF205, ZNF208, ZNF211, ZNF213, ZNF224, ZNF24, ZNF25, ZNF254, ZNF256, ZNF257, ZNF260, ZNF266, ZNF273, ZNF28, ZNF304, ZNF318, ZNF320, ZNF322, ZNF33B, ZNF34, ZNF385C, ZNF391, ZNF404, ZNF419, ZNF420, ZNF446, ZNF470, ZNF496, ZNF500, ZNF501, ZNF502, ZNF506, ZNF513, ZNF514, ZNF517, ZNF519, ZNF528, ZNF544, ZNF547, ZNF552, ZNF555, ZNF559, ZNF569, ZNF577, ZNF580, ZNF585B, ZNF586, ZNF589, ZNF598, ZNF605, ZNF623, ZNF626, ZNF641, ZNF655, ZNF660, ZNF667, ZNF669, ZNF670, ZNF680, ZNF682, ZNF696, ZNF697, ZNF707, ZNF709, ZNF714, ZNF717, ZNF718, ZNF728, ZNF736, ZNF737, ZNF738, ZNF74, ZNF740, ZNF749, ZNF75A, ZNF780A, ZNF786, ZNF814, ZNF816, ZNF83, ZNF84, ZNF846, ZNF85, ZNF860, ZNF880, ZNF888, ZNF98, ZNG1A, ZNHIT3, ZNRF2, ZP3, ZRANB1, ZSCAN31, ZSCAN9, ZSWIM7, ZW10, ZXDC, ZYG11B
Column: 41386_2021_1023_MOESM7_ESM.xlsx-Table_S7c-Table_S7c_S-PrediXcan_results_Anterior_Cingulate_Cortex
Caption: found that 194 genes were significant in one or more brain tissue annotations (Table **S7a**)  STable7

Paper: PMC8357785 (part 3 of 7)
